Source: Rummagene, which extracts columns of genes from supplementary tables. Genes are given as human symbols even where the study used another organism, and not in the table's order.

Genes (9): GSTP1 TP53 KRT19 BRCA1 TPM2 SLC12A4 BRAF GPX1 KRAS
Column: NIHMS1548342-supplement-Sup_Tab1.xlsx-TableS1_GuideRNASequences-Target_Locus
Caption: 1A. We targeted 10 sites in our initial panel, with sizes ranging from 12–24kb (**Supplementary Table 1**)

Genes (8): BRAF GPX1 KRT19 TPM2 TP53 KRAS GSTP1 SLC12A4
Column: NIHMS1548342-supplement-Sup_Tab2.xlsx-TableS2_Coverage-Unnamed_5
Caption: run on a minION flow cell, resulting in coverage ranging from 18X to 846X (**Supplementary Table 2**)

Paper: PMC7145730
